Paper: PMC3229454
Gene lists read by software from the paper's tables and supplementary files (Rummagene). Names were converted to human gene symbols, whatever the organism studied; row order is not kept.

Column: 1755-8794-4-80.nxml--Unnamed_0
Caption: and ubiquitously regulated by BMP treatments, differentially expressed genes resulting from general filtering (1, **6**)  Top most regulated genes after BMP7 signalingGene nameGNRHRCLEC18AC12orf42ARHGAP9PTPRGPBX1SSR3WWOXAPOC2ZSCAN4IQSEC1SLC39A8CACNB2NEUROG3TAS2R13SLC22A10DNAH2ID1ZNF598ZBTB20SMPXID3RBM47GDE1HMGB2DUX4CAMSAP1PRKCBCYP4F2
Genes (28): ARHGAP9 RBM47 CAMSAP1 SLC39A8 IQSEC1 ZNF598 GDE1 CACNB2 PBX1 NEUROG3 PRKCB ZSCAN4 SLC22A10 PTPRG ID3 GNRHR APOC2 ID1 HMGB2 DNAH2 ZBTB20 CYP4F2 SMPX CLEC18A TAS2R13 WWOX C12orf42 SSR3

Column: 1755-8794-4-80.nxml--Unnamed_1
Genes (29): APOC2 ZSCAN4 ZBTB20 SMPX TAS2R13 SLC22A10 PBX1 SSR3 GNRHR GDE1 HMGB2 PTPRG ID1 CAMSAP1 CYP4F2 ARHGAP9 WWOX C12orf42 ID3 ZNF598 DNAH2 CACNB2 DUX4 NEUROG3 SLC39A8 IQSEC1 RBM47 CLEC18A PRKCB

Column: 1755-8794-4-80-S4.XLS-BMP4-Unnamed_34
Caption: One of the main goals of this study was to identify new BMP**4**  Additional file 4Most commonly regulated genes with rank 6 or higher. The expression values are represented as log2 ratios. Data was colored according to the accompanying color key. The data sheets contain 608 and 281 genes for BMP4 and BMP7, respectively  Click here for file
Genes (551): ARHGEF7 ID2 NEUROG1 NKD2 HIGD1B ARB2A MSH2 MSMO1 MATR3 RALYL HMGB2 LARP7 FNDC1 ST18 PGC TSC22D1 DOK6 RAVER1 ZSCAN10 RNF152 SSR3 OOEP ADD3 GPR153 SPDYE3 GCK F8 IQSEC1 B4GALNT4 RCHY1 RIOK3 DENND1B C19orf25 RECQL5 CEBPA COLEC12 OSBPL11 TYW1 RNF130 PBX1 DLGAP3 NCOA2 HYAL1 UBE2L3 SF1 ATOH8 PRR35 DYRK1A SLC39A8 TBC1D5 NDUFAF7 ACOX1 GSG1L ETS2 POU3F3 TAS1R1 GNG4 ATRX EFHD1 ZNF638 UTP25 USP49 KIR2DL4 TSPAN32 IFITM5 SYCE1L GPR20 TCF23 DNAH2 ZBTB20 CACNB2 XPO1 OR7D2 SUZ12 UGP2 GPR78 DMXL2 CARD9 ZNF787 GPER1 SLC7A11 SAMTOR UAP1 CCDC126 PRSS35 ANO6 PAQR8 DES TENT5C PARP10 MFHAS1 MYL6 MECOM PHLDB2 FOXQ1 GLB1L2 DRC8 PLAC8 BHLHE23 ARID2 ELMO2 CLEC18A HOXB6 DUSP2 TRIM14 ACADM SDHD NFE2L3 RORA ASCL2 ZNF205 NR5A1 SBDS TLR8 SLFN5 ZRANB3 PEBP1 MPND FAM193B DYNLL1 DKK3 SHISA3 B2M CDIN1 DEFB129 DUOX2 OTULINL PTPN18 EXOC5 ZNF175 CACNA1B ZNF467 HS2ST1 FAM199X ZNF814 FBRSL1 WNT6 LCE2D IGFBP3 SPEM1 JARID2 ARHGAP24 MAGT1 NDUFAF8 FILIP1L GK EDNRB WWOX NPAS3 TNFRSF19 JADE2 TRIM49 ID1 MCAT FGB MGA CDH24 GRPR PARD6G SCARF2 ROCK1 SACS ZNF579 MGAT3 ALDOA MTDH ZNF598 TOMM20L MGAT5 CXCR3 SEC16A LRRC2 HEY1 HGSNAT ARTN NCEH1 HIPK3 SMPD3 OTOP1 ORAI3 SFTPA1 KCNE1 PDE4DIP ARHGAP9 SPPL2B RPL7L1 WIPF3 SEC24D MAPRE1 APOLD1 IL3RA NKX2-8 LBX1 ZBTB35 ADO GRIN1 SMU1 SLC8A1 SYTL5 MAGI1 PXMP2 RPS6KA3 NAA16 TNRC18 ITIH1 ASAP1 CYP51A1 ITIH3 DGKB SLC35G4 SMURF1 SLX4IP LGI4 CCDC68 DEAF1 NALF1 H1-5 VPS13B RPL10 LDLRAD4 GNG13 ARID1B ZFAND3 RHOT1 PHLDA2 TAB2 FOXC2 SOX8 AGAP3 KALRN PCLAF SYNPO SP5 CYP4Z1 GOT1 IRF2BPL IQSEC3 NACC2 CDC14A MTERF4 KCNQ2 GRM5 FAM110B SPATA21 DGKH GPM6B TRIR SAMD11 VIL1 PSEN1 IRAK1 PTPRG HES7 HIVEP2 SYN1 HLF GAREM1 MAP3K5 CDH7 BBC3 IRX3 RASGEF1B HPGD KISS1R DCAF10 DOCK4 SOX1 NSRP1 CBX7 OR2W3 TLX2 EAF2 WASHC2C ZNF704 TCIM TGFBR3 TRAPPC9 FAXDC2 NFYC USP6NL CPEB2 ABHD10 ID4 ARHGAP33 TRPM3 PDE6A SSR1 HRK ANKRD62 RFFL NPLOC4 IER5 SOBP PEG10 ID3 TMEM158 HNRNPR ARPP19 MNMIP1 SLC30A4 FH GDNF LY6G5C PPM1A KRT27 YTHDC1 FLOT2 SLC25A3 OPRL1 DENND5B NFIA MRTFB LYSMD3 CDKN1A SYNGR4 CMIP RUNX1 CHID1 PIK3CA SMYD4 NKX6-1 RGS2 WIF1 SPTY2D1 MAF KDM2A C1orf21 CHIC1 PES1 SPDYE17 MEX3D ARHGAP20 TAFA4 JAKMIP3 SOX17 SMAD9 HPCAL1 GRIN2D DAGLA HCK NECAB2 LPGAT1 RAPGEF5 PDE4D ZBTB43 KIF23 MAP2K7 COX6C COL6A1 GTPBP2 CACHD1 CYP24A1 COX6A2 DHX34 WNT11 ACBD4 DNAH17 GTF2IRD1 EXD3 LIN7B CFAP74 AXL DNER MSN GPR107 SLC22A10 ARHGAP35 ANGPTL2 DHX29 C19orf73 ZNF44 DYNC2H1 RAB28 ZNF664 ZFYVE16 RTTN H6PD DLX3 HOXB9 ANKRD17 SMR3B ATP1B1 FGF13 SF3B4 C12orf42 PTPRN2 CPVL KRTAP9-9 GPR150 ZBTB46 POLR1D GRID2 RBM47 CYRIB KCP STK32B CNTRL CYP4X1 TCEA2 CCDC57 XPO6 FBXL17 FIGN MBD5 CUL2 ITGA2 RBFOX1 FOXB1 GLI4 HSPA12B BMPR1B TTC17 FRMD3 CYP4F2 RNF150 MARVELD3 LPAR1 DNAJB11 RBL1 ZSCAN4 PPP3CA MTCL1 PRKCB APOL6 CRTC1 FCRLB COG3 ARFGEF2 MPDZ PPP3R1 PXDN CHRD KRTAP2-3 MAP3K8 MFAP5 PPP1R2 CHCHD1 TAMM41 PIP5K1C ZNF354C ARK2C SERPINC1 OTUD7A ZNF575 ZNF177 CPB1 CAVIN1 AFAP1 HSD17B1 EDN2 CACNA1E MMP13 KANK4 SMCHD1 NEUROG3 HEG1 CADM3 RASSF8 KLF16 FAM13A MYOZ2 IL21 MAML3 FAM181B SACM1L NEXN NTRK3 DRD1 CCDC158 OR6Y1 LIMS1 TSPAN9 LPP EN2 HUWE1 APOC2 ADGRF1 PKN2 RGMA TMPRSS6 EPHA7 GATA2 PRR36 VPS4A CCDC34 KBTBD6 ZFP41 EOGT CHCHD2 ATAD3B WIPF2 SCD BRD4 STON1 TXNRD1 TAS2R13 SMOC1 TTC9 EIF4G2 C1QTNF3 CACNA1I CKB NSMCE2 FAM177A1 TMCC2 ENTPD3 WWTR1 VPS50 TOX3 DLX2 ZNRF3 URGCP CDC42EP5 ZNF440 FBXL7 KIT ADAMTS7 GNRHR ATXN10 ECT2L TRIM35 PRKRA CPE COASY NEURL3 MTHFD2L TBC1D32 RAPGEF2 SOX3 TAS2R19 TSPAN10 FAM227B HAGHL CCDC85A RPLP1 FRMD4A CITED4 GDE1 PGRMC2 CTTNBP2NL KIAA1586 MYBL1 GPSM3 CDH10 NACA ZNF700 KCNV1 FNBP1 U2SURP PRR7 CELF5

Column: 1755-8794-4-80-S4.XLS-BMP4-Unnamed_35
Genes (568): GPR150 NSMCE2 DENND1B APOL6 FRMD3 ATP1B1 PRSS23 IFITM5 CCDC126 DNAJB11 HPGD FAM193B HOXB6 ADO ZNF205 LIMS1 SHISA3 CYP24A1 TCIM MAP3K8 NEXN RPS6KA3 TRPM3 TLR8 ARPP19 HCK ENTPD3 CHIC1 PES1 IER5 HS2ST1 ATXN10 SMURF1 RFFL IL3RA RFLNA BRD4 PRR7 ZBTB20 GRM5 ARHGAP20 GPM6B RTTN KCNQ2 PPP3CA OTOP1 MTHFD2L ARHGAP35 OR7D2 RIOK3 RNF152 PDE6A LBX1 FAM199X SLX4IP KCP IQSEC3 MARVELD3 FBXL7 NAA16 NEUROG3 NCOA2 GPR153 TAF15 COLEC12 HNRNPR NFYC LARP7 ROCK1 H1-5 MATR3 MTERF4 BHLHE23 CELF5 LYSMD3 LGI4 SLFN5 ARHGEF7 PLAC8 GPSM3 NR5A1 WWTR1 SSR3 ZNF440 SYCE1L TSPAN10 HIVEP2 NACC2 AFAP1 SCARF2 PGRMC2 COASY NPLOC4 DLGAP3 MICAL2 WNT6 TRIM49 RALYL PBX1 RGS2 CKB COX6A2 PPM1A NFIA PIK3CA PXDN TAFA4 SLC39A8 SPATA21 TAS2R19 RHOT1 C1orf21 PRKCB ZNF575 FAM153A MPDZ TMPRSS6 TOMM20L RASGEF1B DUSP2 GLI4 FOXB1 KIR2DL4 RUNX1 MAS1L XPO1 MAGT1 CDKN1A MAGI1 SOBP PTPRG MGAT3 LIN7B MYL6 TSPAN9 ID1 DGKH ZSCAN4 ARHGAP9 UAP1 MPND CPB1 CDH7 DAGLA MGA ARB2A ITIH1 CLEC18A MYOZ2 JARID2 GRID2 ZFAND3 EOGT KIT SPTY2D1 TTC9 ZNF175 LPGAT1 DYRK1A PKN2 ZNF664 SMAD9 AGAP3 ZNF354C KDM2A CUL2 SYNPO HGSNAT USP49 CARD9 FH ANO6 IRX3 APOLD1 SLC35G4 GTPBP2 GLB1L2 TAMM41 CCDC34 SLC30A4 OTULINL ALDOA TLX2 SACM1L KANK4 SPDYE3 CCDC68 GATA2 SOX1 FGB ATAD3B SLC22A10 APOC2 JAKMIP3 TTC17 CNTRL CPE NPAS3 KLF16 MECOM NECAB2 LPAR1 CRTC1 ZNF787 RNF150 CFAP74 CYP4F2 CXCR3 HOXB9 STK32B LPP SF3B4 DEFB129 NKD2 COX6C MSH2 PDE4D RPLP1 TMEM158 ZNF598 PARD6G TMCC2 PCLAF MNMIP1 FOXC2 PPP3R1 LRRC2 ZNF814 ZFYVE16 DRD1 ECT2L OSBPL11 ADGRF1 HOXB7 ZRANB3 CCDC57 TSC22D1 CADM3 CHCHD2 RBFOX1 TRIR ANGPTL2 SOX3 DMXL2 HLF FAM177A1 RBL1 SEC24D BMPR1B SP5 RCHY1 TNRC18 B2M MRTFB EAF2 DOCK4 SMU1 MCAT ACBD4 AXL PRR35 ID2 EN2 WWOX PTPN18 CHRD ORAI3 B4GALNT4 ZFP41 SEC16A RPL10 ATRX MFHAS1 CPEB2 FNDC1 RAPGEF5 ARK2C UGP2 OPRL1 MTCL1 SCRT1 CEP95 CACHD1 GDNF MMP13 TNFRSF19 DEAF1 GPR107 C19orf25 SLC8A1 ETS2 GPER1 IRF2BPL LDLRAD4 TBC1D32 ZBTB43 HSD17B1 KCNE1 TENT5C CACNA1E EFHD1 RAPGEF2 CDH24 NKX6-1 GRIN1 ZSCAN10 SSR1 MAP2K7 STON1 IL21 MBD5 FAM110B AGBL1 PXMP2 NCEH1 NPIPB3 ZNF44 MSN COG3 TGFBR3 MAP3K5 OOEP KIAA1586 WNT11 ZNF579 ABHD10 CBX7 WIPF2 SERPINC1 HES7 HSPB9 CDH10 ADD3 ASCL2 EPOP ARTN DYNC2H1 ZNF700 FNBP1 ADAMTS7 ITGA2 OTUD7A SPDYE8 FBRSL1 SOX17 MYBL1 ATOH8 TBC1D5 RECQL5 TOX3 POU3F3 SPEM1 SBDS ST18 CACNA1B ZBTB46 ZNRF3 CDIN1 SDHD COL6A1 IRAK1 PPP1R2 CAVIN1 PHLDB2 ANKRD17 DES SLC25A3 ELMO2 ZNF638 TYW1 IQSEC1 FOXQ1 KRT27 PHLDA2 EDN2 CCDC85A GPR78 TRAPPC9 GTF2IRD1 DCAF10 EXD3 NEURL3 EDNRB CCDC158 UTP25 SCD INAFM1 NPBWR1 ZNF177 SMR3B GPR20 SF1 GRIN2D C19orf73 KBTBD6 KCNV1 CACNB2 NDUFAF7 WIF1 CHCHD1 CTTNBP2NL C17orf78 IGFBP3 RAB28 CDC14A EPHA7 ID3 TSPAN32 ARID2 MAPRE1 FCRLB DRC8 EXOC5 RGMA UBE2L3 GNRHR RASSF8 PTPRN2 ID4 RHEX KIF23 PARP10 DGKB OR6Y1 EIF4G2 NDUFAF8 H6PD PRKRA FGF13 DNAH17 GOT1 JADE2 RAVER1 URGCP HMGB2 FIGN DLX2 NEUROG1 ITIH3 USP6NL FAM181B WASHC2C MGAT5 HRK NKX2-8 PAQR8 MFAP5 KISS1R PDE4DIP HPCAL1 GK SMOC1 SOD2 SAMD11 FAXDC2 SLC7A11 GRPR GSG1L RORA TRIM35 CDC42EP5 TAS2R13 TRIM14 FAM13A PEBP1 KRTAP9-9 PIP5K1C C12orf42 OR51B5 HYAL1 VPS50 GCK VIL1 VPS4A GDE1 SMPD3 HEY1 XPO6 VPS13B SMYD4 SYTL5 DNER FLOT2 TNXB FBXL17 ARHGAP24 CHID1 NSRP1 YTHDC1 TAS1R1 RAB35 CYP4X1 ZNF467 WIPF3 TAB2 ARFGEF2 HUWE1 DOK6 HIGD1B ACADM MAML3 ARID1B MSMO1 ACOX1 RNF130 FRMD4A U2SURP TXNRD1 OR2W3 HAGHL PGC TCEA2 GNG13 SACS GAREM1 HIPK3 MEX3D KALRN DUOX2 ASAP1 LCE2D HSPA12B KRTAP2-1 FILIP1L ANKRD62 MTDH BBC3 TCF23 MAF ZNF704 FAM227B HEG1 PRRC2B ARHGAP33 NTRK3 PEG10 DENND5B NALF1 CITED4 DKK3 SAMTOR NFE2L3 F8 CPVL SYNGR4 CYP4Z1 SYN1 SOX8 GNG4 POLR1D DLX3 RBM47 LY6G5C C1QTNF3 DNAH2 ZBTB35 NACA CYP51A1 DHX29 DYNLL1 SUZ12 RPL7L1 CYRIB CACNA1I SFTPA1 CEBPA DHX34 PSEN1

Column: 1755-8794-4-80-S4.XLS-BMP7-Unnamed_34
Genes (259): TXNRD1 PTPRG ASAP1 FAM193B NFATC2 CPE TRIB1 SSR3 SLCO4C1 OPRL1 CYP51A1 GPR153 SPMIP8 NEXN SLC8A1 LRRC2 CELF5 CDK17 PARP14 EXOC5 DEAF1 ACOX1 ZBTB40 SMARCA2 OTUD7A AGAP3 SMPX HAUS2 DEFB129 CNTN2 CTTNBP2NL MTHFSD SPPL2B ANK3 SCTR TTC17 PSMD7 OR2W3 HLF KIF23 ZNF418 TUB ZFYVE16 OR7G3 MAML3 CREG2 VPS4A RUNX1 XIAP EEIG2 NKX6-1 NSMCE2 PRR36 ZNF575 MAOB TACC1 TSPAN32 ABCC5 PEG3 WASHC2C ACTG1 GPAT4 DNER PRKAR2A UBAC2 HRK NLN GPR150 CYRIB AVP SEC16B NECAB2 EXOC4 VASP IQSEC1 ACKR1 CDH7 FMO1 ERRFI1 SLC39A8 SMAD9 LIMD1 ZNF467 MAGT1 NPB ARRDC3 SMURF1 CADM3 HLA-DQA2 INO80D POLD3 CACNA1B FIGN SPTY2D1 TAS2R13 MSMO1 IFITM5 SSR1 CYP4F2 LCE2D DES NPTN RAB40C CAMSAP1 SLC22A10 GPSM3 GDE1 NDUFAF8 HP1BP3 CAVIN1 ARB2A TCEA2 HES7 TSC22D1 SUZ12 SGCD SPDYE17 ITIH1 GRIN1 GTF2IRD1 BBC3 GNRHR URGCP NFIA ZBTB33 ARHGAP35 ELF5 SCD SANBR UBAP1 UTS2R RAPGEF2 ART4 PRKCB SYCE1L IQSEC3 CA2 APOC2 RTN4RL1 ATAD3B SOX1 CLC SRP9 MGAT3 HUWE1 TACR1 ZNF440 NOS1 SMG1 ZNF441 HLA-DOA ZNRF3 NPAS3 RBM47 PRKAR2B PFKFB3 CDH24 WDR90 TMPRSS6 OPRM1 PDE4D ZHX2 MYL6 PDE4DIP GDNF PRR14L FAM110B SLX4IP ABL1 FAM181B ZBTB20 SFXN5 ARHGAP9 CACNA1I C12orf42 IRF8 NACA ZSCAN4 ZNF638 NEUROG3 PDPK1 CASQ1 ITGAM ZBTB43 MFHAS1 ZFAND3 CYP19A1 RSAD2 USP6NL HIPK3 WNT6 DNAJC18 TAS2R19 ANKRD11 NCKAP5 RGMB OR6Y1 NUDCD2 CLEC18A SCML2 H6PD MEX3D OOEP NCOA2 SHISA3 CPB1 LINGO2 POU3F3 IRX3 F8 LRP3 RTTN PRR7 ZNF598 GCK PBX1 VPS13C ID1 ETS2 B4GALT6 TMEM158 IER5 MED18 SEC62 DNAH2 FBXL7 DNAJB11 KRTAP9-9 SOX3 XAF1 CKB ATG2B ZBTB35 SYN1 RCHY1 ATXN10 AFF1 PRKRA CACNB2 SSH2 HMGB2 BMP7 APOL6 CDH13 TOMM20L STRIP2 ZSCAN10 ANKRD62 VPS26A ID3 CXCR3 ARL11 TNRC18 CARD9 RFWD3 PIK3CA TYW1 WWOX MATR3

Column: 1755-8794-4-80-S4.XLS-BMP7-Unnamed_35
Genes (263): PFKFB3 RBM47 SSR1 CACNB2 CDH24 CLEC18A POU3F3 OTUD7A CDH13 SSR3 PDPK1 ID1 CYP4F2 SMURF1 OOEP HP1BP3 ZNF418 TSC22D1 ZBTB35 TTC17 AGBL1 MED18 SLC39A8 FMO1 ZBTB33 MAML3 DES PIK3CA IRX3 LRP3 TNRC18 EXOC4 MYL6 SHISA3 CTTNBP2NL TACC1 HES7 PBX1 IER5 OPRL1 WNT6 RUNX1 NLN DEFB129 RAB40C HLA-DQA2 KIF23 CHMP1B SUZ12 ERRFI1 DEAF1 INAFM1 WWOX MAOB FBXL7 ZNF224 AVP C12orf42 LCE2D ARL11 NPAS3 LINGO2 C17orf78 ARRDC3 TYW1 ARHGAP35 GNRHR INO80D NKX6-1 WASHC2C NCOA2 GRIN1 GPAT4 ARHGAP9 SEC16B NUDCD2 ACOX1 MSMO1 ZBTB20 UTS2R SOX3 CYP19A1 USP6NL MEX3D SOD2 EXOC5 PRKAR2A FAM110B CAVIN1 SLCO4C1 ZBTB40 NFIA SPDYE8 ZNF638 ZNRF3 DNAJC18 CNTN2 CDK17 IRF8 CAMSAP1 CACNA1B CREG2 TCEA2 ITIH1 MFHAS1 SLC8A1 NSMCE2 NEXN ZNF440 HIPK3 CYRIB CKB PSMD7 NDUFAF8 ATXN10 ANK3 ZNF575 ZFAND3 URGCP NECAB2 SEC62 ABL1 ZSCAN10 NFATC2 B4GALT6 PRR7 PRKAR2B DNAJB11 OR7G3 ZHX2 GPSM3 TAS2R13 CDH7 PRKCB NCKAP5 RFWD3 SCD RAPGEF2 PDE4DIP PARP14 OR6Y1 SMARCA2 XAF1 IQSEC3 SSH2 TUB HUWE1 CPB1 TSPAN32 TXNRD1 SLC22A10 HLA-DOA SOX1 CADM3 VPS4A MGAT3 SPMIP8 LIMD1 H6PD CASQ1 SYN1 HRK MTHFSD ZIM2 CA2 VASP SFXN5 NACA CYP51A1 TRIB1 ETS2 RGMB SRP9 CLC PRR14L EEIG2 SCTR VPS13C ATAD3B ZSCAN4 VPS26A F8 SYCE1L BMP7 GDNF PDE4D CPE ACTG1 NPB GCK DNER ANKRD62 APOC2 ZFYVE16 ATG2B MAGT1 SANBR NPTN LRRC2 HAUS2 TMEM158 GPR150 CELF5 CXCR3 ABCC5 FIGN APOL6 SLX4IP WDR90 FAM181B RSAD2 RTN4RL1 PTPRG UBAC2 RTTN HLF SGCD SMAD9 SMG1 ACKR1 ARB2A ID3 SCML2 ITGAM NOS1 IFITM5 POLD3 SPTY2D1 OR2W3 ZNF598 PRKRA RCHY1 GTF2IRD1 BBC3 IQSEC1 GDE1 OPRM1 TAS2R19 CACNA1I TACR1 ART4 TMPRSS6 KRTAP9-9 STRIP2 CARD9 FAM193B ANKRD11 XIAP HMGB2 ZNF441 ZBTB43 MATR3 ASAP1 DNAH2 SMPX GPR153 TOMM20L UBAP1 ZNF467 AGAP3 AFF1 NEUROG3 ELF5

Column: 1755-8794-4-80-S1.XLS-Group_C-Unnamed_61
Caption: 2, blue boxes. Interestingly, of all the probes contained in clusters A and B, 2**1**  Additional file 1List of probes in group C. The expression values are represented as log2 ratios. Data was colored according to the accompanying color key. The data sheet contains 210 probes  Click here for file
Genes (135): WDR90 POU3F3 IRX3 ZNF787 CSRP1 ZNF467 FCRLB ZNRF3 ACBD4 AGAP3 MEX3D MCAT ZNF205 CYP4F2 FRMD4A FAM193B TAMM41 GLI4 LBX1 GDNF ROCK1 GRIN2D FAM181B DEAF1 NKX2-8 CDH24 POLR2A ANKRD30BL IER5 CYP51A1 BHLHE23 PRR36 NEUROG1 HSD17B1 NEUROG3 CHID1 KISS1R EXD3 FGB SYN1 C19orf73 TNRC18 RAVER1 HRK VPS4A KLK3 CRTC1 RCOR2 PSEN1 SYNPO ARK2C SP5 PKN2 OPRL1 HAGHL ZSCAN10 CDC42EP5 PIP5K1C ARTN NRSN2 FBRSL1 SCARF2 ZNF575 FOXQ1 COX6A2 CADM3 ZBTB43 CKB ZNF579 CACNA1I EN2 CEBPA GPR150 UTS2R CACNG4 NKX6-1 GPR153 DLGAP3 RORA NACC2 BBC3 CXCR3 TNK2 NPAS3 SYCE1L KRTAP2-3 PCSK1N CACNA1E GPR20 SPPL2B TSPAN10 APOLD1 IFITM5 HS2ST1 SOX3 FNDC1 TCEA2 USP6NL WASHC2C TLX2 TRIM35 PARP10 DES SPMIP8 SOX17 BAALC KIF23 CARD9 SYNGR4 FOXC2 ITIH1 HLF NKD2 AVP HES7 IL37 COG3 LCE2D RAB4B PHOX2A ARHGAP33 RUNX1 SOX1 WNT6 PRR7 FOXB1 KLF16 OTUD7A GRIN1 PARD6G CMIP TMEM158 GPSM3 C19orf25 LRP3

Column: 1755-8794-4-80-S1.XLS-Group_C-Unnamed_62
Genes (138): EPOP EN2 MEX3D DES COX6A2 GPR153 RUNX1 ARHGAP33 ZNF205 TAMM41 ZNRF3 IL37 NPBWR1 CADM3 ZBTB43 USP6NL SYCE1L LBX1 SYNGR4 CXCR3 FOXC2 COG3 NKX2-8 HRK SOX1 WDR90 GPSM3 TRIM35 SPMIP8 CYP4F2 C19orf25 OTUD7A CDH24 PARP10 IER5 SOX3 TLX2 KISS1R INAFM1 FGB HOXB7 SP5 FCRLB MAS1L NPAS3 AGAP3 NKX6-1 AVP NEUROG3 PHOX2A PCSK1N RAB4B ACBD4 KIF23 SYNPO ROCK1 ZNF467 CACNA1E HS2ST1 KLF16 CSRP1 LRP3 SCARF2 ZSCAN10 ARK2C CKB HSD17B1 POU3F3 FBRSL1 NACC2 TNXB TNRC18 HLF KRTAP2-1 GLI4 BAALC OPRL1 GRIN2D ZNF575 CARD9 TMEM158 SYN1 PARD6G POLR2A PRR7 FNDC1 C19orf73 IRX3 PKN2 VPS4A HAGHL FRMD4A WNT6 CDC42EP5 RAVER1 BHLHE23 FOXQ1 ARTN ZNF787 DEAF1 PIP5K1C HES7 NKD2 ZNF579 FAM181B APOLD1 IFITM5 ITIH1 RCOR2 GDNF MCAT FAM193B WASHC2C ANKRD30BL TSPAN10 CACNG4 RORA LCE2D UTS2R SOX17 CACNA1I DLGAP3 CRTC1 GPR20 TCEA2 CHID1 FOXB1 CEBPA CYP51A1 NRSN2 PSEN1 GRIN1 NEUROG1 TNK2 BBC3 GPR150 KLK3 EXD3
